Paper: PMC8522789
Gene lists read by software from the paper's tables and supplementary files (Rummagene). Names were converted to human gene symbols, whatever the organism studied; row order is not kept.

Column: izaa318.nxml--Cytokine_Receptors
Caption: inhibition of signaling of a specific subset of cytokines and different effects (Fig. 1).8, 19–36**Table 1**  Cyokines and Their Associated JAKsIL-2IL-4IL-7IL-9IL-13IL-15IL-21GM-CSFIL-3IL-5IL-6IL-11IL-27IL-12IL-23IL-35EPOTPOG-CSFGrowth HormoneLeptinIFN α/βIFN-γIL-28IL-29IL-10IL-19IL-20IL-22
Genes (16): EPO IL10 IL2 IL11 IL3 IL7 IL6 IL5 TPO IFNL1 IL13 IL27 IL15 IL22 IL9 IL4
